Paper: PMC12244032
Source: Rummagene, which extracts columns of genes from supplementary tables. Genes are given as human symbols even where the study used another organism, and not in the table's order.

Column: jcav16p2877s1.xlsx-S2-Unnamed_1
Genes (246): CBS, UNC13A, RORA, CYP11A1, SLC2A4, CRYAB, STK24, PRODH, CEBPB, VTN, CYP19A1, S100B, GPX1, PRKG1, PRKCA, IGF2R, CUL1, FLT1, SCN5A, GCDH, CYP2D6, POMC, ITGAM, SIRT6, UBQLN4, SELL, PLCG1, APOA1, ACO1, KCNT1, HSPG2, IRF1, SRXN1, DGKQ, ACP1, RXRA, PRDX1, PPIA, PRKCZ, PDGFB, RAC2, PSEN1, SLC1A1, CD44, PIK3CA, TSC1, SORCS2, RHOD, SCN4B, TLR3, TP73, PPARD, GP1BA, CD55, SREBF1, HSPA8, SOCS1, AOX1, PKD1, TGFB2, BACH2, GNAS, SLC40A1, SLC18A2, STK39, JAZF1, CALCA, SOD3, NAGS, SNCAIP, PEPD, CD79A, HK2, KCNH2, CSK, ABCC8, GRB2, CCR5, CSF2, MAP2K4, MICB, BCL2L11, FTH1, REST, CYP21A2, FAAH, TRPM2, CANX, IGF1R, HLA-A, TLR6, ESR1, TNFSF10, INS, GSN, CDH1, CYGB, PLA2G6, SLC6A3, EPO, MB, ITIH4, MAPK13, SLC22A5, CHEK1, NOTCH1, CAPN2, TERT, MAPK11, CYP1A2, SDHA, MIF, XRCC5, MUC1, ADH1C, NEIL1, SLC7A1, HSP90AA1, TSPO, HSP90AB1, GSTA4, MUTYH, CDK5, SERPINA1, EIF4EBP1, ITPR1, MBP, NOD2, KCNMA1, APOE, IDH1, ADAMTS13, GPX5, ARG2, NRG1, BCL2L1, CASP7, FGFR1, SUMO1, GLUL, CCND1, ALDH3B1, CCR6, ERBB4, XBP1, SLC2A1, ABCG2, NPPA, KIF1B, FYN, EIF4E, BDKRB2, MSRA, RPA1, CLIC1, NDUFA13, MAPK12, HMOX1, GSTM5, STK11, ATF3, FKBP5, EPAS1, TPPP3, AKT1, CCL5, NTRK2, PML, ENO1, AGT, SST, DHCR24, RPTOR, PC, PDGFRB, DHFR, CCL2, HTR3A, BCL6, FIS1, ADM, BAG3, BLK, CTSD, PPARG, SLC8A1, PARK7, SIRT1, BRCA2, CCK, DSP, HRAS, ANXA11, CFLAR, KCNQ1, SLC1A2, MGMT, CXCR1, MCL1, KCNJ2, HRH2, TP53INP1, GSTT1, TH, LYRM4, CYP1A1, SCGB1A1, AKR1A1, PINK1, TNFSF11, TCF7L2, EIF2B3, IGF2BP2, MTHFR, RAF1, HLA-B, FKRP, ACTN4, CACNA1S, CDKN1A, NLRP3, MAPT, VARS2, DLG4, AGRN, PRKCD, CRHR1, NFE2L1, ATXN1, CD34, RYR1, FGF2, IL6R, SIRT2, STK25, SMAD3, CALM2, LGALS1, ANGPT2, BMP2, PDLIM4, OPRM1, DRD2, PDGFRL, GSTM2, MBL2

Column: jcav16p2877s1.xlsx-S3-Unnamed_1
Genes (144): CYP1A1, BAG3, DYNC1H1, IL2RA, SDHA, HSPA9, MMP9, CAMK4, PDYN, MAPK11, UTRN, EIF4EBP1, HLA-B, PRKCA, TP73, ITGB3, THBS1, GSTO2, PDGFB, MAP3K1, MB, TTPA, H6PD, PPARGC1A, PNPT1, TLR6, ETS1, LGALS1, NDUFS6, TLR5, SERPINF1, EPHX2, NEK1, CCND1, TLR9, IL16, ACADS, SLC1A2, ADRB2, ESR1, CLIC1, HNF1A, PVALB, CCL2, TXNRD1, HLA-DRB1, LOX, PIK3R1, PON1, PLG, KLF4, CCK, ELANE, MICB, TBK1, SLC2A1, GPX2, CIITA, SLC22A5, ABCG2, CYP2E1, ABCC2, DES, ARG2, BCL6, MGMT, TIMP2, HTT, CYBA, ABCA1, ADORA2A, CDH1, NOL3, IGF1R, NDUFA12, IRF1, MAP2K4, ABCC8, HLA-A, NDUFA6, UCHL1, DDAH2, NR2C2, ACAD9, FGF2, PIK3C3, CYP1A2, S100B, C3, TXN2, GFAP, GRIN2B, RPA1, MTHFR, NR1H4, CDK4, JAZF1, ACTN2, RNF112, FASN, NOD2, FRZB, TNFRSF10A, LDLR, GP1BA, UBQLN4, PDGFRL, SLC2A4, VKORC1L1, HSPA5, MBL2, EPHA4, CYP11B2, RAF1, MAP2K7, CD274, BCL2, VWF, ADRB1, SORCS2, KIF1B, SIRT6, NLRP1, MAP2K3, DGKQ, BLOC1S1, TNFRSF11B, FABP1, CSF2, IGF2R, VEGFC, CPT2, RBP4, HLA-DRA, SLC6A3, XRCC5, NOS3, SORL1, FYN, RXRA, STK39, CCL11, FAAH, CYP4F2

Column: jcav16p2877s1.xlsx-S4-Table_S4_Summary_data-level_Mendelian_randomization_analysis_for_association_between_oxidative_stress_gene_expression_and_breast_cancer_in_discovery_stage
Genes (126): EDN1, PHYH, NR3C1, RPA1, HSPG2, OPTN, GSTT1, CSK, CD34, IL1B, SLC2A1, XRCC1, HMGCR, FIS1, NCF1, SREBF1, PARP1, NDRG1, TYK2, COX5A, GSTM5, GSTM2, ITGAM, ARNT, MUTYH, LGALS1, PRKCA, MRPS16, CDKN1A, MMD, VPS13C, MMP1, RHOD, SRXN1, GSN, IRF1, PKD1, BAD, MAP2K1, PIK3CB, C5, STK11, NFKBIA, ITIH4, BBC3, GADD45G, CIITA, EIF4E, GPX2, DGKQ, GP1BA, GLE1, CCNA2, LRPPRC, THBD, FAAH, HSP90AB1, PDGFB, G3BP1, CTSD, ERCC8, PRKCZ, SLC22A5, KLF4, HLA-A, PRKCD, PIK3R1, BCL6, CLU, SIRT3, FGF2, ADM, ICAM1, SIRT1, IL15, PTK2, EIF2B3, BCL2L1, CHEK1, F5, SENP3, RUNX2, ISG15, CASP7, CDC42, GPX1, MAP2K4, STK24, SLC40A1, MAPKAPK3, PPIG, CCL5, SDHA, SLC2A4, MTHFR, KLF2, BCL2, ADAM10, TBP, RPS6KB1, GFER, HSPA4, NCF2, SGCB, PTEN, ACADVL, GLS, NOS1AP, HRAS, CYP11A1, POMC, STAT1, HSP90AA1, GRB2, CYCS, AKAP9, XRCC5, CXCR1, PRDX1, HRH1, ACP1, CDH1, GSTM1, PRDX6, PARK7, BECN1

Column: jcav16p2877s1.xlsx-S5-Table_S5_Summary_data-level_Mendelian_randomization_analysis_for_association_between_oxidative_stress_gene_expression_and_breast_cancer_in_replication_stage
Genes (147): RXRA, TBK1, MBP, NFKBIA, HMGCL, CD34, NRAS, GBA1, SLC18A2, CSK, BAD, GSTM1, PRDX1, DES, TSFM, OXTR, UCP3, NFU1, MAP3K11, FTL, SENP3, FASN, BLOC1S1, ANXA2, CDC42, ADAM17, PXN, BCL2, TOR1A, GLUL, KIAA0319L, TNIP1, TCF7L2, EEF2, PIK3R1, ARG1, JAZF1, SLC22A5, KRAS, LGALS1, SLC2A1, THBS1, GFM2, UBQLN4, UCHL1, OGG1, IRS1, MDH2, MAP2K4, NUDT1, CASP8, CXCR1, TSPO, NDUFS7, CFH, EIF2AK3, SPP1, SESN2, AKAP9, PIK3C3, POLG, GCLC, MDM2, NTHL1, LRRK2, VWF, ABCB1, HADH, ITGAM, MAP2K3, SNTA1, LPL, CALM3, BACH2, DGKQ, CHEK1, DYNLL1, WRN, HSPA14, IL4, LANCL1, CAV1, ABCC3, NRG1, CHMP2B, AKT1, CDKN2B, RARA, ACP1, BRCA2, CLEC4A, GCDH, OXA1L, CDKN1A, TBP, RPS6KB1, PKD1, ATF4, CYP2D6, CDH1, RPA1, GLRX, NFE2L2, ARNT, PPARGC1A, IRF1, KLF4, TNF, GSR, EIF2AK1, ACAD9, GSTO1, PDE5A, COMT, KLRK1, CPT2, SIRT6, PTK2B, CCNA2, MYLK, NR3C2, EIF2B3, GSS, PARK7, GSTM5, JUNB, TXN2, DNMT1, GSTP1, NME1, PIK3C2A, ECHS1, MRPS14, TMEM161A, AKR1A1, NDUFAF2, PDGFB, FAAH, RORA, GPX3, KRIT1, ACADS, MTRFR, MUTYH, VCP, COX5A, SREBF1

Column: jcav16p2877s1.xlsx-S8-Table_S8_Summary_data-level_Mendelian_randomization_analysis_for_association_between_oxidative_stress_gene_encoded_protein_and_breast_cancer_in_discovery_stage
Genes (48): TLR3, C5, TPPP3, MIF, NAMPT, ERBB4, PDIA3, TF, CCN2, PRDX6, ACHE, TREM2, POMC, CDH1, TNFSF11, APOA1, LCN2, ACP1, HLA-DRA, ADM, ADA, MB, CSF3, MBL2, EIF2AK3, CASP7, EPO, CEBPB, SCGB1A1, CCL5, GCLM, CCL2, ITGAM, PGD, SPP1, PARK7, CSF2, FIS1, ATXN3, PEPD, APEX1, APOE, RRM2B, GSTM4, MMP13, FGF2, BAG3, LGALS1

Column: jcav16p2877s1.xlsx-S9-Table_S9_Summary_data-level_Mendelian_randomization_analysis_for_association_between_oxidative_stress_gene_encoded_protein_and_breast_cancer_in_replication_stage
Genes (51): ATXN3, PON1, MMP9, TGFB2, HMOX1, TNFRSF10A, MB, SERPINA1, MET, PARK7, CASP8, HSPA1A, CCN2, CR1, EPHX2, TEK, LGALS1, TFRC, LCN2, MMP7, IL2RA, CSF3, GSR, EIF2AK3, ITIH4, PGD, IFNG, BTD, YAP1, FCGR3B, CPOX, ENG, PRDX2, PLG, CDH1, ANXA2, ACP1, CALB1, PRDX1, TNF, CASP3, ITGAM, CD274, ADA, GLO1, CDKN1A, F3, TNFSF10, ARG1, CEBPB, BAG3

Column: jcav16p2877s1.xlsx-S10-Table_S10_FUSION_PWAS_analysis_of_breast_cancer_and_plasma_proteins
Genes (7): ADM, GSTM3, GSTM4, SERPINA1, GSTM1, PARK7, CSK

Column: jcav16p2877s1.xlsx-S11-Table_S11_FUSION_TWAS_analysis_of_breast_cancer_and_single_tissue; jcav16p2877s1.xlsx-S11-Unnamed_1
Genes (177): ITGAM, PDLIM4, ABCC8, PPIA, GSTM1, EIF2AK3, GRN, GSN, OPTN, RBP4, MAPT, SNCAIP, NFU1, GSTM3, HSPA4, CSK, SLC1A2, ADAMTS13, ACADVL, SLC7A1, COA8, AQP4, RYR3, MT3, EIF4EBP1, INS, PDGFRL, BAG3, TALDO1, DGKQ, BGLAP, HSPB2, TCF7L2, MUC1, CYP1A1, DUOX1, SETD2, SELL, GSTM2, FIS1, TRMT10C, LTF, HPSE, PLA2G6, PRDX1, FOXO1, IL33, CACNA2D1, CYB5R3, GSTM5, CALR, GSS, CYP3A4, PDIA3, GSTM4, SLC6A3, GCDH, EIF2B3, BCL2L11, FAAH, HIF1A, PKLR, F5, STAT3, DLG4, LGALS1, STK24, IGF2R, ADCY10, ARG2, DECR1, MIF, AOC3, MUTYH, BECN1, NEFH, MAPK10, PLAUR, ADSL, IGF2, UBQLN4, SPP1, CTSD, ADM, PRKCD, IRS1, CCS, TP53, XBP1, RHOA, EPX, CRHR1, ITPR1, ADH5, S100B, IL13, FGF7, TPM1, MAP2K4, PTPN22, RHOD, JAZF1, NFKBIA, CASQ2, SRXN1, CD44, SOCS1, MRPS22, ERBB4, CAMK4, PGD, RELA, CASP7, GLS, COX5A, ESR1, GPX1, PARK7, CCNA2, ADRB2, TLR6, MRPS16, RPA1, POMC, BBC3, CASP8, PRKD2, IRF1, CYP1A2, NDUFA13, AGT, GRB2, XRCC5, SLC40A1, ARNT, FGFR1, NCF1, TNFSF11, AKAP9, TP53INP1, CDH2, CAPN2, MAP3K1, SLC8A1, MMP9, SGCB, SDHA, TRDN, PRDX2, CALM2, SLC2A4, MAP2K1, TAT, TSPO, EIF2AK1, TRAF2, CDKN2B, TNFSF10, TGFA, MTHFR, HRAS, TOP1, CDK6, XRCC1, RPS6KB1, EGFR, NR3C1, CRYAB, FGF1, CALB2, NEIL1, SLC22A5, C5, SREBF1, KRIT1, AKT1, AKR1A1

Column: jcav16p2877s1.xlsx-S12-Table_S12_Gene_analysis_of_MAGMA; jcav16p2877s1.xlsx-S12-Unnamed_1
Genes (120): PRKG1, IL33, TLR6, CSK, KIF1B, GCDH, CSF2, BECN1, JAZF1, TAT, CD34, CDKN2B, MUTYH, ITPR1, RHOA, COX5A, MAP3K11, ADSL, CYP1A2, CDKN1A, ESR1, PLA2G6, BCL6, AKAP9, PRDX1, MAP2K4, LPA, MAPKAPK3, JUNB, GSTM4, AKT1, EIF2AK3, ADCY10, XRCC5, SDHA, AGT, MUC1, DRD4, BAG3, GSTM2, CCL2, PC, CCND1, NEIL1, PKLR, F5, HSPA4, SLC5A7, MAP3K1, PPIA, HIF1A, EIF4EBP1, POMC, KRIT1, CFLAR, IGF2, CYP11A1, ACHE, PEX11B, CDKN2A, PTPN22, PDIA3, SLC22A5, SLC1A2, CRHR1, XBP1, SRXN1, CLU, CASP8, IRF1, SLC7A1, GPX1, MMP14, DGKQ, BCL2, MTHFR, HSD17B10, SREBF1, NDRG1, NR3C1, ABCG2, SNCAIP, SGCB, TERT, RPS6KB1, GSTM1, RNF112, BCL2L11, GBA1, TGFBR2, SLC8A1, PIK3R1, CAPN2, MRPS22, SCGB1A1, NCF1, HSPB2, GPX5, CRYAB, FAAH, CASP7, TNFSF10, MAPT, TRDN, PDLIM4, ADAMTS13, HTR3A, STK24, ACADVL, BRCA2, TALDO1, CALR, UBQLN4, SLC40A1, HP, AKR1A1, NTRK1, PARK7, TCF7L2, NDUFA13
